Paper: PMC9263056
Gene lists read by software from the paper's tables and supplementary files (Rummagene). Names were converted to human gene symbols, whatever the organism studied; row order is not kept.

Column: 40560_2022_615_MOESM1_ESM.docx-94-S1; 40560_2022_615_MOESM1_ESM.docx-105-S1
Caption: for the five adult areas and the pediatric area. Please refer to Additional files **1**  Additional file 1. Contains Modified Preferred Reporting items of Systematic Reviews and Meta-Analyses (PRISMA) flow-chart, risk of bias summary, forest plots, evidence profiles, and evidence to decision table for CQ1–13 (area A) according to the GRADE system
Genes (18): FAU HTR1E RPS13 RPS15 RPS16 RPS17 RPS18 RPS19 RPS20 RPS21 RPS23 RPS24 RPS25 RPS26 RPS27 RPS28 RPS29 RPS5
